Gene lists read by software from the paper's tables and supplementary files (Rummagene). Names were converted to human gene symbols, whatever the organism studied; row order is not kept.

Genes (11): KIT, ATM, IGFBP3, ALK, PTEN, TAFA5, PEG3, CHEK2, PPP1R10, ACTB, DICER1
Column: 41698_2026_1563_MOESM1_ESM.pdf-0-Unnamed_0

Genes (7): KIT, CHEK2, TP53, APC, ATM, ALK, PTEN
Column: 41698_2026_1563_MOESM2_ESM.xlsx-Supplementary_Data_3-Unnamed_8

Genes (199): DKKL1, MCM2, LRRTM1, CCNF, SMC2, AURKB, TOP3A, DSN1, ROBO2, DDIAS, MEX3A, FOXM1, TBKBP1, RDM1, VRK1, CIT, RSPO4, CENPE, CDK1, CDCA5, EXO1, SPAG5, KIF14, RAD51AP1, ZNF695, LHX2, SKA1, SPDL1, KIF4A, CCNA2, RECQL4, WDR62, FAM222A, NEIL3, MCM4, MAGEA3, CCDC77, RSPO3, APBA2, LMNB1, CHEK1, INCENP, ANLN, CCNB2, CENPP, THBS4, MAD2L1, MAGEA12, NEK2, ASPM, TMEFF1, MCM10, WDR76, FNDC5, CENPI, LMNB2, PRDM8, AMHR2, TEDC2, CHAF1A, TK1, CNTFR, BMP5, HSPA6, TRAIP, MSX1, CLSPN, NCAPH, IGLON5, CABLES2, PTN, RAD54L, CDC45, RFC4, EPHA7, KIF15, FGF5, BIRC5, CSAG3, UBE2C, CDCA2, FAM171A2, GABRA3, FANCD2, NCAPG, CSAG1, HMMR, RABL6, CENPF, SGO1, CCNE1, TROAP, DLGAP5, KNSTRN, BRCA1, TNNI1, CDCA8, MAGEA6, MTFR2, KIF22, CENPW, SAPCD2, MELK, UCHL1, HJURP, CNTN5, BRIP1, PLK4, PARPBP, KIF11, ARHGAP11A, HS3ST3A1, CKAP2L, CRISPLD1, NDC80, RPS6KA6, CBX5, PRC1, CCNB1, PTTG1, KIFC1, KIF18B, CHTF18, KIF18A, EME1, CDC6, SLITRK5, CDCA3, KIF20B, TPX2, LLGL1, GINS4, CDCA7, ARMC12, SHCBP1, CYGB, PCDH10, KCNH2, MND1, TACC3, MYBL2, NAALAD2, RAD51, C21orf58, RACGAP1, CHRNA3, NUF2, HLX, TRIP13, FANCI, NWD2, KIF20A, BUB1B, ORC1, MKI67, SPC24, TIMELESS, SLC7A10, UHRF1, FIGNL2, UBE2S, MCM8, NCAPD2, TWIST1, ESPL1, CDC20, IGDCC3, ZWILCH, CIP2A, TOP2A, BUB1, TTK, CHEK2, KPNA2, DDX11, KIF23, SERPINE2, PLK1, PIF1, SMC4, BLM, CDC25C, PRR11, DIAPH3, MLLT11, NUSAP1, GTSE1, HROB, CKAP2, KIF2C, ORC6, AURKA, PPFIA3, DTL, SGO2, POLQ, CDT1, HMGB2, CENPM
Column: 41698_2026_1563_MOESM2_ESM.xlsx-Supplementary_Data_4-Supplementary_Data_4_Top_200_differentially_expressed_genes_upregulated_in_UESL_compared_with_MHL

Genes (191): SLC25A47, F12, EHHADH, SLC22A7, TTR, FGL1, EXOC3L4, HPN, F2, UGT2B15, FGA, NPC1L1, ALDH1L1, UGT2B7, ITIH2, PZP, ALDH8A1, ABCG8, C8G, CYP8B1, SLC27A5, BAAT, LGALS4, GLYATL1, MTTP, MYH14, C4B_2, C6, CYP3A7, GCKR, A1CF, SLCO1B3, CYP2C9, CP, ACADSB, MLXIPL, PON3, ITIH4, SERPINA3, BHMT, HABP2, SERPINA7, UGT2B10, BDH1, AZGP1, ANXA13, CYP3A7-CYP3A51P, SLC38A3, NR0B2, C4B, ACSM2B, ABCB4, ABCB1, SLC1A1, C4A, LBP, HAL, SERPINF2, MAOA, GC, ITGB4, SHBG, HGD, VIL1, SERPINA5, PCSK9, ARSL, C3, C8A, F13B, ELF3, CFB, PIPOX, KNG1, PROM1, SLCO1B1, FABP1, CHDH, HPD, ASGR2, LEAP2, A1BG, SLC39A5, SERPINA4, ADH1B, APOA1, CYP4A11, KIF12, ADH1A, SPP2, ABCC2, C8B, FXYD2, FTCD, TF, CPN1, GYS2, ABCG5, CYP2C8, ABLIM3, RBP4, KRT23, SERPINA6, C5, GLDC, SERPINA1, VTN, G6PC1, TST, AOX1, ACSM2A, HYAL1, AGXT, SLC13A5, APOA2, PCK1, ABCC3, WWC1, MLPH, CYP2E1, ALB, ANXA4, CLDN4, AHSG, LPA, AMBP, PGLYRP2, GOLT1A, LAD1, ITIH1, AFM, TAT, PTPN3, PLG, APOB, ERBB3, LIPC, TMPRSS6, SLC2A2, CYP2J2, CLDN10, MAT1A, MET, HPX, ITIH3, ADH6, FYB2, FGB, AKR1C4, RGN, MAOB, AGT, AMDHD1, TFR2, FMO5, PLXNB1, RNASE4, LAMA3, SLC27A2, STEAP3, ASGR1, SORBS2, SYBU, APOH, ERRFI1, RAB17, KRT19, DEFB1, CPB2, BICC1, APOC2, CAMSAP3, C4BPB, CLDN1, APCS, CDH1, ADH4, CYP3A5, PROC, APOM, SLC25A18, AADAC, F5, SLC16A11, SERPINC1, HIP1R, SLC17A2, ANG, GRB7, AMN, CFHR1
Column: 41698_2026_1563_MOESM2_ESM.xlsx-Supplementary_Data_5-Supplementary_Data_5_Top_200_differentially_expressed_genes_upregulated_in_MHL_compared_to_UESL

Genes (54): MCU, RAN, PHYKPL, TGFB2, VAPB, MAP4K2, TRIM21, LUZP1, RHOF, P3H3, ZNF681, SMPD1, TACC1, IGFBP6, LMNB2, CENPU, SNAI3, NCKAP1L, UNC5CL, CLIP3, ADD1, AURKA, GYPC, CYGB, ANKRD13D, KSR1, AGAP2, BST2, VAV1, BFSP1, ZNF212, GSTP1, RGS12, ARHGAP39, HROB, CHD3, PKN1, APBB1, LIMK1, MEI1, FAM78A, ARHGEF2, ST6GALNAC6, ZBTB16, KLF13, SYNGR2, B3GNT8, PAQR3, AZIN2, RHNO1, FMNL3, TFR2, GPR107, TLR1
Column: 41698_2026_1563_MOESM2_ESM.xlsx-Supplementary_Data_6-Supplementary_Data_6_The_list_of_genes_upregulated_by_hypomethylation_status_in_UESL_compared_to_NL

Genes (20): TROAP, HROB, TACC3, CENPF, EPHA7, CDCA2, PPFIA3, INCENP, TPX2, PLK1, KIF2C, BUB1B, TOP2A, MAGEA12, MYBL2, KIFC1, SPC24, KIF4A, FOXM1, BUB1
Column: 41698_2026_1563_MOESM2_ESM.xlsx-Supplementary_Data_7-Supplementary_Data_7_Top_20_genes_specific_to_UESL_and_MHL

Genes (20): TESC, VSIG2, CLDN10, SCTR, DDR1, AQP1, EPCAM, SPINT1, PIWIL4, BICC1, LAMC2, OSBPL3, MMP7, KRT17, PROM1, ITGB4, SLC12A2, KRT19, LAMA3, KRT23
Column: 41698_2026_1563_MOESM2_ESM.xlsx-Supplementary_Data_7-Unnamed_1

Paper: PMC13740288
